Source: Rummagene, which extracts columns of genes from supplementary tables. Genes are given as human symbols even where the study used another organism, and not in the table's order.

Genes (1663): AAK1, AATF, ABCA2, ABCA5, ABCA6, ABCA8, ABCC1, ABCG1, ABHD12, ABHD17A, ABHD17B, ABHD2, ABHD5, ABL1, ABLIM3, ABTB2, ACACA, ACER3, ACSBG1, ACSL1, ACTB, ACTG1, ACTN2, ACTN4, ACYP1, ACYP2, ADAM10, ADAM19, ADAMTS18, ADAMTS4, ADARB2, ADD1, ADD3, ADGRB3, ADGRL3, ADIPOR2, ADK, ADNP, ADSS2, AEBP2, AFDN, AFF3, AGAP1, AGFG1, AGO2, AGO3, AGPAT4, AGPAT5, AGPS, AGTPBP1, AHCYL2, AHI1, AIG1, AK3, AK5, AKAP11, AKAP9, AKT3, ALCAM, AMD1, AMER2, AMN1, AMPD3, ANAPC5, ANK2, ANK3, ANKH, ANKIB1, ANKRD10, ANKRD13C, ANKRD17, ANKRD18A, ANKRD28, ANKRD36C, ANKRD44, ANKS1B, ANKUB1, ANLN, ANO10, ANO4, ANP32A, ANXA4, AOPEP, AP1S2, AP3B1, APBA1, APBA2, APBB2, APCDD1, APLP1, APOD, APP, ARAP2, ARB2A, ARFGEF1, ARFGEF3, ARGLU1, ARHGAP12, ARHGAP17, ARHGAP21, ARHGAP22, ARHGAP23, ARHGAP26, ARHGAP39, ARHGEF12, ARHGEF2, ARHGEF3, ARHGEF37, ARHGEF7, ARID1A, ARID1B, ARID4A, ARID4B, ARIH1, ARIH2, ARL17B, ARMC8, ARPP21, ARSI, ASAP1, ASCC3, ASH1L, ASPA, ASTN1, ASTN2, ASXL1, ATE1, ATF2, ATF6, ATG4C, ATM, ATP10B, ATP11A, ATP11B, ATP1B1, ATP2C1, ATP6V0A1, ATP8A1, ATP8A2, ATP9B, ATRNL1, ATRX, ATXN1, ATXN10, ATXN2, AUTS2, AVEN, AZIN2, B3GAT1, BABAM2, BACE1, BACE2, BACH2, BAZ2B, BBS2, BBS9, BBX, BCAS1, BCAS3, BCKDHB, BCL2, BCL2L14, BDP1, BICD1, BIN1, BIRC6, BLTP1, BMP7, BMPR2, BPTF, BRAF, BRMS1L, BRWD1, BTBD3, BTBD9, BTRC, C10orf90, C1GALT1, C1orf122, C1orf198, C21orf91, C2CD2, C3orf70, CA2, CACNA2D1, CADM1, CADM2, CALD1, CALM2, CALN1, CAMK2N1, CAMKMT, CAMSAP2, CAMTA1, CAPZB, CARNS1, CASD1, CATSPERE, CATSPERT, CBFA2T2, CBFB, CBR1, CCDC14, CCDC171, CCDC7, CCDC82, CCDC90B, CCDC91, CCDC92, CCNH, CCNY, CCSER1, CD164, CD22, CD46, CD47, CD55, CD81, CD9, CDC14B, CDC16, CDC42BPA, CDC73, CDH11, CDH13, CDH19, CDH20, CDH4, CDH8, CDIN1, CDK13, CDK14, CDK17, CDK18, CDK19, CDK6, CDKAL1, CDKL2, CDKL5, CELF2, CENPC, CEP170, CEP350, CEP85L, CERCAM, CERT1, CFL2, CFTR, CGGBP1, CHADL, CHD2, CHD7, CHD9, CHIC1, CHKA, CHRM5, CHST3, CLASP1, CLCN3, CLDN11, CLDND1, CLIC4, CLIP4, CLMN, CLOCK, CMIP, CMTM4, CMTM5, CNDP1, CNKSR3, CNOT2, CNP, CNTN1, CNTN2, CNTNAP2, CNTNAP3, CNTNAP4, COBL, COG5, COL10A1, COL16A1, COL18A1, COL4A5, COL9A2, COLGALT2, COMMD1, COMMD10, COP1, COPA, CORO2B, CPB2, CPD, CPEB1, CPEB2, CPEB4, CPLANE1, CPM, CPOX, CPQ, CPXM2, CRADD, CREB5, CRTC3, CRYAB, CRYBG3, CRYL1, CSAD, CSF1, CSMD1, CSMD2, CSMD3, CSNK1A1, CSNK1G3, CSPP1, CSRNP3, CSRP1, CTBP2, CTDSPL, CTNNA2, CTNNA3, CTNND2, CTTN, CTTNBP2, CUL4A, CUX1, CXADR, CYB5R4, CYBRD1, CYLD, CYP27A1, CYP2J2, CYP7B1, CYRIB, CYTH1, DAAM2, DAB1, DAPK2, DCLK2, DCUN1D1, DCUN1D4, DDHD1, DDX5, DENND1A, DENND4A, DENND5A, DEPTOR, DGKD, DGKI, DGLUCY, DHCR24, DHX15, DHX32, DICER1, DIP2A, DIP2B, DIP2C, DIS3L2, DLC1, DLG1, DLGAP1, DMD, DMTF1, DMXL1, DNAAF9, DNAH17, DNAJB14, DNAJB2, DNAJC1, DNAJC6, DNER, DNM1L, DNM2, DNM3, DNMT3A, DOCK1, DOCK10, DOCK2, DOCK3, DOCK4, DOCK5, DOCK9, DOP1A, DPH6, DPP10, DPP6, DPY19L1, DPYD, DPYSL2, DPYSL5, DSCAM, DSCAML1, DST, DTNA, DTNB, DTX4, DYM, DYNC1I1, DYNC1I2, DYSF, ECHDC1, EDIL3, EEF1A1, EEPD1, EFCAB11, EFHD1, EFR3B, EHMT1, EIF1, EIF4E3, EIF4G3, ELAPOR2, ELAVL3, ELF1, ELF2, ELL2, ELMO1, ELOVL2, ELOVL5, ELOVL6, ELOVL7, EMC10, EMILIN2, EML1, EML5, ENDOD1, ENO4, ENOSF1, ENOX1, ENOX2, ENPP2, ENPP4, ENPP6, EPB41L2, EPB41L3, EPB41L4A, EPHB2, EPS15, EPS8, ERBB4, ERBIN, ERC1, ERC2, ERMN, ERMP1, ESRRG, EVA1C, EVI2A, EVI5, EVL, EXOC1, EXOC2, EXOC4, EXOC5, EXOC6B, EXT1, EXTL3, EYA4, FA2H, FAF1, FAM107B, FAM120B, FAM124A, FAM13B, FAM13C, FAM168A, FAM169A, FAM171A1, FAM222B, FAM234A, FAM91A1, FANCL, FAR1, FAT1, FBN1, FBXL17, FBXL2, FBXL7, FBXO11, FBXO32, FBXO7, FBXW4, FCHSD2, FDFT1, FER, FERMT2, FEZ1, FGD4, FGF12, FGF14, FGFR1OP2, FGFR2, FHIT, FIGN, FILIP1L, FLNB, FMN1, FMNL2, FMO5, FNBP1, FNDC3A, FNIP2, FOLH1, FOXN2, FOXO1, FOXP1, FRK, FRMD4A, FRMD4B, FRMD5, FRS2, FRY, FRYL, FSTL5, FTH1, FTL, FTO, FUT8, FUT9, FYN, GAB1, GAB2, GABRB1, GALK2, GALNT1, GALNT13, GALNT15, GALNT7, GAREM1, GARNL3, GARRE1, GAS2, GAS7, GATAD1, GATB, GATM, GDAP1, GIGYF2, GIPC1, GK5, GLCCI1, GLCE, GLDN, GLG1, GLRA2, GLS, GLTP, GLUL, GNA14, GNAI1, GNAO1, GNAQ, GNB1, GNG7, GOLGA4, GOLGA7, GOLGA8A, GOLM1, GPATCH8, GPBP1L1, GPC5, GPHN, GPM6A, GPM6B, GPR158, GPR37, GPRC5B, GPSM2, GPT2, GRAMD2B, GRB10, GREB1L, GRIA2, GRIA3, GRIA4, GRID1, GRID2, GRIK2, GRIK4, GRIN2A, GRM3, GRM7, GSK3B, GSN, GSTK1, GTF2I, GTF2IRD1, GUCY1A2, H3-3B, HACD3, HAPLN2, HBS1L, HDAC4, HDAC8, HDAC9, HECTD4, HECW2, HEG1, HEPN1, HERC2, HERC4, HHATL, HHIP, HIBCH, HIP1, HIP1R, HIPK2, HIVEP2, HIVEP3, HLTF, HMGB1, HNRNPA2B1, HNRNPA3, HNRNPDL, HOOK3, HS3ST5, HSD17B4, HSPA2, HYCC1, IBTK, ICE2, IFIT3, IFNGR1, IFNGR2, IFT80, IGF1R, IGSF11, IKZF2, IL1RAPL1, IMMP2L, INF2, INPP1, INPP4A, INPP4B, INPP5F, INSR, INSYN2A, INSYN2B, INTS13, INTS6, INTU, INVS, IQCJ-SCHIP1, IQGAP1, IRF2, ITCH, ITFG1, ITGA2, ITGAV, ITGB8, ITM2A, ITM2B, ITPKB, ITPR2, ITPRID2, IWS1, JADE3, JAKMIP2, JAKMIP3, JAM3, JARID2, JAZF1, JMJD1C, JPT2, KANK1, KANK4, KANSL1, KAT2B, KAT6B, KATNAL2, KATNBL1, KATNIP, KAZN, KCNAB1, KCNH8, KCNIP4, KCNK10, KCNMA1, KCNMB4, KCNQ3, KCTD3, KCTD8, KDM4C, KDM6A, KEL, KIAA0232, KIAA0586, KIAA0930, KIAA1755, KIDINS220, KIF13A, KIF13B, KIF1A, KIF21A, KIF2A, KIF5C, KIF6, KIRREL3, KIZ, KLF7, KLHL2, KLHL28, KLHL32, KLHL42, KLK6, KMT2C, KRIT1, L3MBTL4, LAMA2, LAMP2, LANCL1, LANCL2, LARGE1, LARP4B, LCOR, LDAH, LDB3, LDLRAD3, LDLRAD4, LDLRAP1, LGR4, LGR5, LHFPL3, LIFR, LIMA1, LIMCH1, LIMK2, LIN52, LIN54, LIPA, LITAF, LMBRD1, LMF1, LNPEP, LPAR1, LPCAT2, LPGAT1, LPP, LRBA, LRP1B, LRP2, LRP4, LRP6, LRPPRC, LRRC1, LRRC4B, LRRC4C, LRRC63, LRRC7, LRRC8B, LRRFIP2, LRRTM3, LRRTM4, LSAMP, LSS, LTBP1, LURAP1, LUZP2, MACF1, MACROD2, MAG, MAGI1, MAGI2, MAL, MAML2, MAML3, MAN1C1, MAN2A1, MANBA, MAP1B, MAP2K4, MAP2K5, MAP2K6, MAP3K13, MAP3K7, MAP4, MAP4K3, MAP4K4, MAP4K5, MAP7, MAPK1, MAPK10, MAPK8, MAPRE2, MAPT, MARCHF1, MARCHF3, MARCHF8, MARCKSL1, MARK1, MARK3, MAST2, MAST4, MATN2, MAX, MBD5, MBNL1, MBNL2, MBOAT1, MBOAT2, MBP, MCF2L2, MCPH1, MDGA2, MDM4, ME1, MED13L, MED27, MEF2A, MEGF10, MEIS1, METTL15, MFN1, MGAT5, MGST3, MICAL2, MICAL3, MICU3, MIER1, MINDY2, MIPEP, MITF, MKLN1, MLLT10, MLLT3, MMD2, MMS22L, MNAT1, MOB3B, MOBP, MOG, MON2, MOSPD2, MPC1, MPDZ, MPP2, MRTFA, MSH2, MSH3, MSI2, MSRA, MT-CO1, MT-CO2, MT-CO3, MT-ND2, MT-ND3, MT-ND4, MTA3, MTCH1, MTCL1, MTDH, MTERF1, MTHFD1L, MTMR10, MTMR2, MTMR7, MTR, MTREX, MTSS1, MTURN, MTUS1, MTX2, MUSK, MVB12B, MXI1, MYCBP2, MYLK, MYO18A, MYO1D, MYO1E, MYO5A, MYO6, MYO9A, MYO9B, MYRF, MYSM1, N4BP2L2, NAA25, NAALAD2, NAALADL2, NACC2, NALCN, NALF1, NAP1L4, NAPEPLD, NASP, NAV1, NAV2, NAV3, NBAS, NBEAL1, NBPF1, NBPF12, NCAM1, NCAM2, NCKAP5, NCOA1, NCOA2, NCOA3, NCOA7, NDE1, NDRG1, NDRG2, NDST1, NDUFA10, NDUFS4, NECAB1, NEDD4, NEDD4L, NEGR1, NEK1, NEO1, NF1, NFASC, NFAT5, NFE2L2, NFIA, NFIB, NIPA1, NKAIN2, NKD1, NKTR, NKX6-2, NLGN1, NLGN4X, NLGN4Y, NLK, NLN, NME9, NMUR2, NOL4L, NOS1AP, NOVA1, NPAS3, NR3C2, NRBP2, NRDC, NRG3, NRIP1, NRXN1, NRXN2, NRXN3, NSD1, NSD2, NSMAF, NSMCE2, NT5C2, NT5DC1, NTM, NTRK2, NUAK1, NUCKS1, NXPE3, OCIAD1, OLA1, OLIG1, OMG, OPALIN, OPCML, OSBP2, OSBPL1A, OSBPL9, OTUD7A, OTUD7B, P2RX7, PACS2, PADI2, PAFAH1B2, PAK5, PALM, PALM2AKAP2, PAN3, PAPSS1, PARD3, PARD3B, PBX1, PBX3, PCBP3, PCCA, PCCB, PCDH10, PCDH17, PCDH7, PCDH9, PCGF5, PCLO, PCMTD1, PCSK6, PDCD6IP, PDE1A, PDE1C, PDE4B, PDE4D, PDE5A, PDE7A, PDE8A, PDGFA, PDS5A, PDZD2, PEA15, PEAK1, PEBP1, PER3, PEX5L, PFKL, PHACTR1, PHACTR3, PHAF1, PHC2, PHC3, PHF14, PHF21A, PHIP, PHKB, PHLDB1, PHLPP1, PHTF2, PHYHIPL, PI16, PIAS2, PICALM, PIEZO2, PIGC, PIGM, PIGN, PIK3C2B, PIK3CB, PIK3R1, PIP4K2A, PIR, PITPNC1, PKD2, PKP4, PLA2G4C, PLAAT3, PLCB1, PLCH2, PLCL1, PLCL2, PLD1, PLD5, PLEKHA1, PLEKHA5, PLEKHA6, PLEKHA7, PLEKHG1, PLEKHH1, PLIN3, PLP1, PLPP1, PLPPR1, PLXDC2, PLXND1, PMP2, PMP22, POGZ, POLK, POLR2F, POLR3G, PON2, POU2F1, PPFIA2, PPFIBP1, PPIP5K2, PPM1B, PPM1E, PPM1H, PPP1R12A, PPP1R12B, PPP1R14A, PPP1R16B, PPP1R21, PPP1R9A, PPP2R2A, PPP2R2B, PPP2R2C, PPP2R5A, PPP2R5E, PPP3CA, PPP3CC, PPP6R2, PPP6R3, PPWD1, PRELID2, PREX1, PREX2, PRIMA1, PRKACB, PRKCA, PRKCB, PRKCE, PRKD1, PRKN, PRKX, PRMT2, PRNP, PRR5L, PRTG, PRUNE2, PSD3, PSEN1, PSMD1, PSMD14, PSME4, PSMG4, PSPC1, PTBP2, PTGDS, PTK2, PTMA, PTN, PTPN11, PTPN12, PTPN13, PTPN4, PTPRA, PTPRE, PTPRF, PTPRJ, PTPRK, PTPRM, PUM3, PUS7L, PWWP2A, QDPR, QKI, QTMAN, R3HDM1, R3HDM2, RAB10, RAB11A, RAB11FIP4, RAB30, RAB3GAP1, RAB40B, RAB6A, RABEP1, RABGAP1, RABGAP1L, RAD51B, RAI14, RALGAPA1, RALGAPA2, RALGAPB, RALGPS1, RANBP17, RAP1A, RAP1GDS1, RAPGEF2, RAPGEF5, RARS2, RASA1, RASAL1, RASAL2, RASGEF1C, RASGRF1, RASGRF2, RASGRP3, RASSF2, RASSF8, RBFOX1, RBFOX2, RBM25, RBM26, RBMX, RBPJ, RCAN1, RCAN2, RCL1, RCOR3, RDX, RECK, RELCH, REPS2, RETREG1, REV3L, RFTN2, RFX7, RGCC, RGL1, RGS11, RGS7, RHBDD1, RHOBTB1, RHOU, RIC3, RICTOR, RILPL1, RIMS1, RIN2, RNASE1, RNF111, RNF13, RNF130, RNF141, RNF144A, RNF152, RNF180, RNF213, RNF220, ROBO1, ROBO2, ROCK1, ROR1, RORA, RPAP2, RPL10, RPL11, RPL13, RPL28, RPRD2, RPS6KA2, RPS6KA5, RPS6KC1, RRAS2, RSF1, RSRC1, RSRP1, RTN1, RTN4, RUFY2, RUFY3, RYBP, S100B, SACS, SAMD12, SAMD4A, SAMD4B, SAMD8, SANBR, SASH1, SBF2, SCAPER, SCARB2, SCCPDH, SCD, SCD5, SCFD2, SCGB2B2, SCMH1, SCP2, SCRN1, SDCCAG8, SEC14L5, SEC62, SECISBP2L, SELENOP, SELENOW, SEMA3B, SEMA3C, SEMA4B, SEMA4D, SEMA5A, SEMA6A, SEMA6D, SENP6, SENP7, SEPTIN10, SEPTIN7, SEPTIN8, SERINC5, SERPINI1, SESN1, SESN3, SESTD1, SETBP1, SETD7, SETX, SF1, SFMBT2, SFPQ, SGCD, SGCE, SGCZ, SGIP1, SGK1, SGK3, SGMS1, SGMS2, SGPP1, SGSM1, SH3D19, SH3GL3, SH3KBP1, SH3PXD2A, SH3PXD2B, SH3RF1, SH3TC2, SH3YL1, SHPRH, SHROOM4, SHTN1, SIK3, SIPA1L1, SKIC3, SLAIN1, SLC10A7, SLC12A2, SLC13A3, SLC16A7, SLC1A3, SLC22A15, SLC22A23, SLC23A2, SLC25A13, SLC25A29, SLC25A36, SLC25A48, SLC27A6, SLC31A2, SLC35E3, SLC35F3, SLC35F5, SLC38A1, SLC38A2, SLC39A11, SLC45A3, SLC4A8, SLC5A11, SLC6A1, SLC7A14, SLC9A9, SLCO1A2, SLCO3A1, SLF2, SLFN5, SLIT2, SLX4IP, SMAD2, SMAD9, SMARCAD1, SMCHD1, SMG1, SMIM14, SMOC1, SMURF1, SMYD3, SNAP91, SNCA, SNRNP40, SNTG1, SNX1, SNX14, SNX24, SNX29, SNX9, SOBP, SORBS1, SORCS2, SORL1, SORT1, SOS1, SPAG9, SPART, SPATA22, SPATA6, SPECC1, SPG11, SPIDR, SPIN1, SPINT2, SPIRE1, SPOCK1, SPOCK3, SPP1, SPTBN1, SPTLC2, SRCIN1, SREBF2, SRGAP1, SRGAP2, SRGAP3, SRRM1, SRSF11, SRSF5, SRSF7, SS18, SSBP2, SSBP3, SSH2, ST18, ST3GAL4, ST3GAL5, ST3GAL6, ST6GALNAC3, STAG1, STAMBP, STARD13, STAT2, STK10, STK3, STK33, STK39, STMN1, STMN4, STON2, STOX2, STPG2, STRN, STRN3, STX7, STXBP3, SUMF1, SUN2, SUPT3H, SVEP1, SVIP, SYNDIG1, SYNE1, SYNJ2, SYNM, SYPL1, SYT1, SYT11, SYT14, SYT9, SYTL2, TACC1, TAF1D, TAFA2, TAFA4, TANC1, TANC2, TANK, TAOK3, TARBP1, TBC1D12, TBC1D22A, TBC1D32, TBC1D5, TBCD, TBCK, TBL1X, TCF12, TCF20, TCF4, TCP11L2, TDRD3, TECPR2, TENM4, TENT2, TESK2, TET2, TET3, TF, TFDP2, TFEB, THOC2, THUMPD2, TIAM1, TIMP2, TLE4, TLK1, TLK2, TLN2, TMCC1, TMCC2, TMEFF2, TMEM117, TMEM123, TMEM132B, TMEM135, TMEM144, TMEM165, TMEM168, TMEM178A, TMEM178B, TMEM184B, TMEM232, TMEM273, TMEM59, TMEM63A, TMEM87A, TMEM98, TMTC2, TMTC4, TNFRSF21, TNIK, TNKS, TNPO1, TNRC6A, TNRC6B, TNRC6C, TNS1, TOGARAM1, TOP1, TOX3, TP53TG5, TPCN1, TPD52, TPPP, TPTEP2-CSNK1E, TRA2A, TRAF3, TRAFD1, TRAK1, TRAK2, TRAPPC9, TRIM13, TRIM2, TRIM24, TRIM36, TRIM44, TRIM9, TRIO, TRIP12, TRPC1, TRPC4AP, TRPM6, TRPM7, TRPS1, TSC22D2, TSC22D4, TSEN15, TSGA10, TSPAN15, TSPAN5, TTBK2, TTC13, TTC14, TTC17, TTC23L, TTC28, TTC3, TTC7A, TTLL11, TTLL5, TTLL7, TTLL9, TTYH1, TTYH2, TUBA1A, TULP4, TUT4, TXNIP, U2SURP, UACA, UBA6, UBE2D3, UBE2E1, UBE2E2, UBE2E3, UBE2G1, UBE2K, UBE2R2, UBE3A, UBE4B, UBL3, UBR1, UBR2, UBR3, UBR5, UGGT2, UGT8, ULK2, UMAD1, UNC5C, UNC79, UPF3A, URI1, USH1C, USO1, USP14, USP24, USP31, USP32, USP34, USP40, USP47, USP6NL, USP9Y, UST, UTY, UVRAG, VAPA, VGLL4, VOPP1, VPS13B, VPS13C, VPS13D, VPS37B, VPS41, VPS54, VPS8, VRK2, VSTM2B, VTI1A, VWA8, WAC, WASF1, WASHC3, WDFY2, WDFY3, WDPCP, WDR20, WDR41, WDR7, WHRN, WIPF1, WNK1, WRN, WSB1, WWC2, WWOX, XKR6, XYLT1, YEATS2, YLPM1, YPEL2, YTHDC2, YWHAQ, ZBED5, ZBTB16, ZBTB20, ZC2HC1A, ZC3H6, ZCCHC24, ZCCHC7, ZDHHC14, ZDHHC20, ZDHHC21, ZDHHC9, ZEB2, ZFAND3, ZFAND4, ZFAND6, ZFHX4, ZFPM2, ZHX2, ZHX3, ZKSCAN1, ZMAT1, ZMIZ1, ZMYM2, ZMYM4, ZMYND11, ZMYND8, ZNF138, ZNF148, ZNF189, ZNF277, ZNF292, ZNF302, ZNF407, ZNF451, ZNF462, ZNF488, ZNF518A, ZNF521, ZNF536, ZNF565, ZNF577, ZNF609, ZNF638, ZNF652, ZNF680, ZNF704, ZNF708, ZNF718, ZNF827, ZNF83, ZSCAN31, ZSWIM5, ZSWIM6
Column: 41586_2025_9534_MOESM3_ESM.xlsx-Supplementary_Table_12-Supplementary_Table_12_DEGs_of_Oligodendrocytes_in_snRNAseq_Dataset

Genes (237): ACER3, ADAMTS14, ADARB2, ADGRB3, AFDN, AGO2, ANK2, ANKRD28, ANKRD36C, ANKUB1, ARHGAP22, ARHGAP23, ARL17B, ATP11A, ATP1B1, ATP2B4, ATXN1, BBS2, BCL2, BCL2L1, BCL6, BIN1, BNIP3L, BOD1L1, C14orf132, CA2, CADM2, CALN1, CAMK2N1, CAMTA1, CBFB, CCNH, CDC14B, CDC42BPA, CDH13, CDH19, CDH8, CHODL, CHRM5, CHST3, CLIC4, CLIP2, CLMN, CLVS1, CNDP1, CNKSR3, CNP, CNTNAP4, CPM, CREB5, CSMD2, CTIF, CTNNA1, CTNND2, DIP2C, DLC1, DLG1, DMD, DNM3, DOCK1, DOCK5, DOCK9, DPP10, DPP6, DPYD, DST, EEPD1, EFHD1, ELF2, ENO4, ENOX1, ENOX2, ERBIN, ESRRG, EVA1C, FAM120B, FKBP5, FMNL2, FTH1, FYN, GALNT13, GLUL, GRID2, GRIN2A, HIVEP2, HS3ST5, HSD17B4, HTRA1, IKZF2, ITFG1, JAM3, JAZF1, KANK1, KAT2B, KAZN, KCNAB1, KCNIP4, KCNK10, KCNMB4, KCTD8, KLHL3, KLHL32, KMT2A, KNOP1, LAMA2, LANCL1, LHFPL6, LPAR1, LRP1B, LRP4, LRRC8B, LRRTM3, LSAMP, MACF1, MAML2, MAPRE2, MAPT, MDGA2, MEF2A, MEIS2, MICAL3, MOBP, MT-ATP6, MT-CO1, MT-CO2, MT-CO3, MT-CYB, MT-ND1, MT-ND4, MTURN, MTUS1, MXI1, NAV1, NAV3, NCOA1, NDRG1, NECAB1, NFASC, NFIB, NRXN3, NTM, NTRK2, PALM2AKAP2, PCGF5, PCSK6, PDE1A, PDE1C, PDE4D, PDZD2, PEX5L, PFKFB3, PHACTR3, PHC2, PHLDB1, PIGC, PIP4K2A, PLD5, PLP1, POLR2F, PPFIA2, PPP1R14A, PPP1R9A, PREX1, PREX2, PRIMA1, PRKCA, PTMA, PTPN13, PTPRJ, PTPRK, RAB11FIP4, RAB40B, RANBP17, REPS2, RETREG1, RGL1, RNF130, RORA, RPS6KA2, RTN4, SAMD4B, SCD, SELENOP, SELENOW, SEMA6A, SEPTIN7, SETD5, SGIP1, SGK1, SH3PXD2B, SHTN1, SLAIN1, SLC12A2, SLC22A23, SLC25A48, SLC39A11, SLC5A11, SLC6A1, SLC9A9, SPATA6, SPOCK1, SPOCK3, SRRM1, ST3GAL5, ST6GALNAC3, STAT3, STK3, SVEP1, TACC1, TCF12, TF, TMEFF2, TMEM144, TMEM165, TNIK, TNRC6C, TOM1L2, TPTEP2-CSNK1E, TRAPPC10, TRIM2, TRPC4AP, TTC7A, TXNIP, UGT8, VSTM2B, WDPCP, WSB1, WWOX, XPO1, ZBTB16, ZDHHC20, ZFYVE16, ZHX2, ZMYND8, ZNF365, ZNF652, ZNF708
Column: 41586_2025_9534_MOESM3_ESM.xlsx-Supplementary_Table_12-Unnamed_9

Genes (174): ABCA2, ABTB2, ADAM10, ADARB2, ADGRB3, ADGRL3, AKT3, ANKRD28, APBB2, APOLD1, ARHGAP22, ASTN2, ATP1B1, ATXN1, BCL2, BCL6, BIN1, CA2, CADM2, CALD1, CALM1, CCNH, CCSER1, CD55, CDC42BPA, CDH20, CDK19, CLDN11, CLDND1, CLIP4, CLMN, CNDP1, CNP, CNTNAP2, CORO1C, CPEB3, CREB5, CRYAB, CSRNP3, CTIF, CTNND2, DDX17, DIP2C, DLC1, DLG1, DPP10, DPYD, DYSF, EFHD1, EHBP1, EMC10, ENO4, ERMN, ESRRG, EVA1C, FKBP5, FMNL2, FOXP1, FRMD4A, FRY, FTH1, FTL, GALNT13, GLDN, GLUL, GOLGA4, GPHN, GPI, GPM6B, GRID2, GRM3, HIVEP2, IGF1R, ITFG1, KAT2B, KAZN, KCNAB1, KCNMB4, KDM6A, KIRREL3, KLHL32, KLHL4, KNOP1, L3MBTL4, LAMA2, LDLRAD3, LHFPL6, LRP1B, LRRC8B, LRRTM3, LSS, MACF1, MAP4K3, MARCHF1, MEIS2, MFAP3L, MOBP, NALCN, NCKAP5, NFASC, NLGN1, NRXN1, NRXN3, NTRK2, OTUD7A, P2RX7, PALM2AKAP2, PCSK6, PDE1C, PDE4B, PDE4D, PDZD2, PHACTR3, PHF21A, PHLDB1, PIP4K2A, PKP4, PLP1, PMP22, POLR2F, PPA2, PPM1H, PPP1R14A, PPP1R16B, PREX1, PRKCA, PSD3, PTGDS, PTK2, PTMA, QDPR, RAPGEF5, RASSF4, RPS6KA2, RTN4, SCD, SELENOP, SELENOW, SEPTIN7, SETD5, SGCD, SGIP1, SH3PXD2B, SLC12A2, SLC22A23, SLC25A48, SLC39A11, SLC9A9, SPATA6, SPP1, SRGAP3, SRRM2, ST3GAL5, STK3, SVEP1, SYNE1, TANC1, TMEM165, TMEM63A, TMTC4, TNRC6C, TOM1L2, TPTEP2-CSNK1E, TUBA1A, TXNIP, UBE4B, UGT8, USP32, ZBTB16, ZDHHC11B, ZFYVE16, ZNF365, ZNF608, ZNF652
Column: 41586_2025_9534_MOESM3_ESM.xlsx-Supplementary_Table_12-Unnamed_18

Genes (129): ACER3, ADAMTS14, ADARB2, ADGRL3, ADIPOR2, ANKUB1, ARL17B, ASTN2, BCAS1, C14orf132, CBFB, CCSER1, CDC14B, CDH13, CDH4, CHRM5, CLDN11, CLDND1, CLIP4, CNDP1, CNTNAP2, CNTNAP4, COL4A5, CPM, CPQ, DIS3L2, DMD, DNM3, DOCK1, DOCK9, DPP6, DPYSL5, DST, DYSF, EDIL3, EFHD1, EMC10, ENOX1, ESRRG, FTH1, GLDN, GNAI1, GPM6B, GRM3, HEPACAM, HSD17B4, IGF1R, IGSF11, KCNIP4, KCTD8, KIAA0930, L3MBTL4, LRP1B, LRRTM3, LRRTM4, LSAMP, LUC7L3, MAGI1, MAML2, MAPRE2, MDGA2, MOBP, MT-ATP6, MT-CO1, MT-CO2, MT-CO3, MT-CYB, MT-ND1, MT-ND4, MTUS1, MXI1, NAALADL2, NAV3, NDRG1, NLGN1, NRXN1, NRXN3, NTM, P2RX7, PALM2AKAP2, PBX1, PDE1A, PDE4B, PDE4D, PKP4, PLA2G4C, PLD5, PLP1, PPP1R9A, PPP2R2B, PRIMA1, PRKCA, PRKN, PTGDS, PTN, PTPN13, PTPRJ, PXK, RAB40B, RERE, RNF13, RORA, SAMD4B, SGIP1, SGK1, SGMS1, SHTN1, SLAIN1, SLC22A23, SLC5A11, SLCO1A2, SLCO3A1, SPOCK1, SPOCK3, SRGAP1, ST6GALNAC3, STARD13, SUMF1, SYNDIG1, TCF12, TF, TMEFF2, TNIK, USP32, WSB1, XPO1, ZBTB16, ZDHHC20, ZNF708
Column: 41586_2025_9534_MOESM3_ESM.xlsx-Supplementary_Table_12-Unnamed_27

Genes (162): ABCA2, ADAM10, ADGRB3, ADGRL3, AFDN, AGO2, ANKRD28, ANKRD36C, ARHGAP22, ARHGAP23, ATP1B1, ATP2B4, ATXN1, BCL2, BCL6, BIN1, CA2, CADM2, CALN1, CCNH, CDC42BPA, CDH19, CDH20, CHST3, CLIP4, CLMN, CLVS1, CNDP1, CNKSR3, CNP, CREB5, CRYAB, CTIF, CTNNA1, CTNND2, DDX17, DIP2C, DLC1, DLG1, DMD, DOCK1, DPP10, DPYD, DYSF, EFHD1, ELF2, EMC10, ENO4, ERBIN, ERMN, ESRRG, EVA1C, FKBP5, FMNL2, FOXP1, FRMD4A, FRY, FTH1, FTL, GALNT13, GLUL, GOLGA4, GPHN, GPI, GRID2, HIVEP2, IKZF2, ITFG1, KANK1, KAT2B, KAZN, KCNAB1, KCNMB4, KDM6A, KLHL32, KNOP1, LAMA2, LDLRAD3, LHFPL6, LPAR1, LRRC8B, LRRTM3, MACF1, MAML2, MAP4K3, MEIS2, MOBP, MT-CO1, MT-CO2, MT-ND4, NAV1, NCKAP5, NFASC, NLGN1, NRXN1, NRXN3, NTM, NTRK2, OTUD7A, P2RX7, PALM2AKAP2, PCSK6, PDE1A, PDE1C, PDE4D, PDZD2, PEX5L, PHACTR3, PHLDB1, PIP4K2A, PKP4, PLP1, POLR2F, PPM1H, PPP1R14A, PREX1, PSD3, PTMA, PTPN13, PTPRK, QDPR, RAB40B, RPS6KA2, RTN4, SAMD4B, SCD, SELENOP, SELENOW, SEPTIN7, SETD5, SGCD, SGIP1, SH3PXD2B, SLC12A2, SLC22A23, SLC25A48, SLC39A11, SLC9A9, SPATA6, SPOCK1, SPP1, ST3GAL5, STAT3, STK3, SVEP1, TMEM165, TMTC4, TNRC6C, TOM1L2, TPTEP2-CSNK1E, TRIM2, TXNIP, UBE4B, UGT8, WSB1, ZBTB16, ZDHHC11B, ZFYVE16, ZHX2, ZNF365, ZNF652, ZNF708
Column: 41586_2025_9534_MOESM3_ESM.xlsx-Supplementary_Table_12-Unnamed_36

Paper: PMC12589125 (part 5 of 14)
